Paper: PMC8299711
Gene lists read by software from the paper's tables and supplementary files (Rummagene). Names were converted to human gene symbols, whatever the organism studied; row order is not kept.

Column: fimmu-12-686155.nxml--Targets
Caption: in the development of RA. Corresponding target agents have been applied for patients ( **Table 3**)  Epigenetic targets and their agents in rheumatoid arthritisDNA methylationDNMTRNA methylationMETTL3Histone modificationHATHMTHDACBET
Genes (5): DNMT1, HDAC9, HNMT, METTL3, TMPRSS11D
